Gene lists read by software from the paper's tables and supplementary files (Rummagene). Names were converted to human gene symbols, whatever the organism studied; row order is not kept.

Genes (59): ACP5, ACSL1, ADCY9, ADSS1, AK2, AKR1A1, ALDH2, ALDOA, ATIC, AZIN2, B4GALT1, CA4, CAT, CDA, CHPT1, CMAS, CTPS2, ENTPD2, FBP1, GCLC, GMPS, GNPNAT1, GPD1L, GPD2, GPI, GSTA3, HAL, HK3, INPP4B, INPP5A, LDHA, LPGAT1, MAOB, MBOAT1, MINPP1, MTHFD1, MTHFD1L, NEU1, NT5C3A, NT5E, P4HA1, PAICS, PFKP, PKM, POLA2, POLE2, POLR3G, PPAT, PRIM1, PTGES, PTGIS, PYGL, RRM1, RRM2, SMS, TK1, TPI1, TXNRD1, TYMS
Column: peerj-08-10008-s008.xls-Sheet1-id
Caption: with OS in LUAD patients, 42 high-risk genes, and 17 low-risk genes (Fig. 3, **Table S8**)  42 high-risk metabolic genes and 17 low-risk metabolic genes in TCGA-LUAD  Click here for additional data file

Genes (939): AACS, AADAT, AANAT, ABAT, ACAA1, ACAA2, ACACA, ACACB, ACADL, ACADM, ACADS, ACADSB, ACADVL, ACAT1, ACAT2, ACER1, ACER2, ACER3, ACHE, ACMSD, ACO1, ACO2, ACOT12, ACOX1, ACOX3, ACP1, ACP2, ACP3, ACP4, ACP5, ACP6, ACSL1, ACSL3, ACSL4, ACSL5, ACSL6, ACSM1, ACSM2A, ACSM3, ACSM4, ACSM5, ACSS1, ACSS2, ACSS3, ACY1, ACY3, ACYP1, ACYP2, ADA, ADCY1, ADCY10, ADCY2, ADCY3, ADCY4, ADCY5, ADCY6, ADCY7, ADCY8, ADCY9, ADH1A, ADH1B, ADH1C, ADH4, ADH5, ADH6, ADH7, ADI1, ADK, ADO, ADPRM, ADSL, ADSS1, ADSS2, AFMID, AGK, AGL, AGMAT, AGPAT1, AGPAT2, AGPAT3, AGPAT4, AGPS, AGXT, AGXT2, AHCY, AHCYL1, AHCYL2, AK1, AK2, AK3, AK4, AK5, AK7, AKR1A1, AKR1B1, AKR1B10, AKR1C1, AKR1C2, AKR1C3, AKR1C4, ALAD, ALAS1, ALAS2, ALDH18A1, ALDH1A1, ALDH1A2, ALDH1A3, ALDH1B1, ALDH2, ALDH3A1, ALDH3A2, ALDH3B1, ALDH3B2, ALDH4A1, ALDH5A1, ALDH6A1, ALDH7A1, ALDH9A1, ALDOA, ALDOB, ALDOC, ALLC, ALOX12, ALOX12B, ALOX15, ALOX15B, ALOX5, AMD1, AMDHD1, AMDHD2, AMPD1, AMPD2, AMPD3, AMT, AMY1A, AMY1B, AMY1C, AMY2A, AMY2B, ANPEP, AOC1, AOC2, AOC3, AOX1, APIP, APRT, ARG1, ARG2, ARSA, ASAH1, ASAH2, ASL, ASMT, ASNS, ASPA, ASS1, ATIC, AWAT2, AZIN2, B4GALT1, B4GALT2, B4GALT6, BAAT, BCO1, BDH1, BDH2, BHMT, BLVRA, BLVRB, BPNT1, BST1, BUD23, CA1, CA12, CA13, CA14, CA2, CA3, CA4, CA5A, CA5B, CA6, CA7, CA8, CA9, CAD, CANT1, CAT, CBR1, CBR3, CBS, CD38, CDA, CDIPT, CDO1, CDS1, CDS2, CEL, CERK, CES1, CES2, CES5A, CHAT, CHDH, CHIA, CHIT1, CHKA, CHKB, CHPT1, CHST11, CHST12, CHST13, CKB, CKM, CKMT1A, CKMT1B, CKMT2, CMAS, CMPK1, CMPK2, CNDP1, COMT, COX10, COX15, CP, CPOX, CPS1, CPT1A, CPT1B, CPT1C, CPT2, CRLS1, CS, CSAD, CTH, CTPS1, CTPS2, CYB5R1, CYB5R3, CYP1A1, CYP1A2, CYP1B1, CYP26A1, CYP26B1, CYP26C1, CYP2A13, CYP2A6, CYP2A7, CYP2B6, CYP2C18, CYP2C19, CYP2C8, CYP2C9, CYP2D6, CYP2E1, CYP2F1, CYP2J2, CYP2S1, CYP2U1, CYP3A4, CYP3A43, CYP3A5, CYP3A7, CYP4A11, CYP4A22, CYP4F2, CYP4F3, DAO, DBH, DCK, DCT, DCTD, DDC, DDO, DEGS1, DEGS2, DGAT1, DGAT2, DGKA, DGKB, DGKD, DGKE, DGKG, DGKH, DGKI, DGKQ, DGKZ, DGUOK, DHDH, DHODH, DHRS3, DHRS4, DHRS4L2, DHRS9, DLAT, DLD, DMGDH, DNMT1, DNMT3A, DNMT3B, DNMT3L, DPYD, DPYS, DTYMK, DUT, EARS2, ECHS1, ECI1, ECI2, EHHADH, ENOPH1, ENPP1, ENPP2, ENPP3, ENPP6, ENPP7, ENTPD1, ENTPD2, ENTPD3, ENTPD4, ENTPD5, ENTPD6, ENTPD8, EPHX1, EPHX2, EPRS1, ETNK1, ETNK2, FADS2, FAH, FBP1, FBP2, FECH, FHIT, FLAD1, FMO1, FMO2, FMO3, FMO4, FMO5, FPGT, FTCD, FTH1, FTMT, G6PC1, G6PC2, G6PD, GAA, GAD1, GAD2, GAL3ST1, GALC, GALE, GALK1, GALK2, GALT, GAMT, GANC, GART, GATM, GBA1, GBA3, GBE1, GCAT, GCDH, GCK, GCLC, GCLM, GDA, GFPT1, GFPT2, GFUS, GGCT, GGT1, GGT5, GGT6, GGT7, GK, GK2, GLA, GLB1, GLDC, GLO1, GLS, GLS2, GLUD1, GLUD2, GLUL, GLYCTK, GMDS, GMPPA, GMPPB, GMPR, GMPR2, GMPS, GNE, GNMT, GNPAT, GNPDA1, GNPDA2, GNPNAT1, GOT1, GOT2, GPAM, GPAT2, GPAT3, GPAT4, GPD1, GPD1L, GPD2, GPI, GPT, GPT2, GPX1, GPX2, GPX3, GPX4, GPX5, GPX6, GPX7, GRHPR, GSR, GSS, GSTA1, GSTA2, GSTA3, GSTA4, GSTA5, GSTK1, GSTM1, GSTM2, GSTM3, GSTM4, GSTM5, GSTO1, GSTO2, GSTP1, GSTT2, GSTZ1, GUCY1A1, GUCY1A2, GUCY1B1, GUCY2C, GUCY2D, GUCY2F, GUK1, GUSB, GYS1, GYS2, HAAO, HADH, HADHA, HADHB, HAGH, HAGHL, HAL, HAO1, HAO2, HCCS, HDC, HEMK1, HEXA, HEXB, HGD, HIBCH, HK1, HK2, HK3, HMBS, HMGCL, HMGCS1, HMGCS2, HMOX1, HMOX2, HNMT, HPD, HPGDS, HPRT1, HYI, IDH1, IDH2, IDO1, IDO2, IL4I1, IMPA1, IMPA2, IMPDH1, IMPDH2, INMT, INPP1, INPP4A, INPP4B, INPP5A, INPP5B, INPP5E, INPP5J, INPP5K, INPPL1, IPMK, IPPK, ISYNA1, ITPA, ITPK1, ITPKA, ITPKB, JMJD7-PLA2G4B, KDSR, KHK, KMO, KYNU, L2HGDH, LALBA, LAP3, LCAT, LCLAT1, LCMT1, LCMT2, LCT, LDHA, LDHAL6A, LDHAL6B, LDHB, LDHC, LDHD, LIPC, LIPF, LIPG, LPCAT1, LPCAT2, LPCAT3, LPCAT4, LPGAT1, LPL, LRAT, LTA4H, LTC4S, LYPLA1, LYPLA2, MAOA, MAOB, MARS2, MAT1A, MAT2A, MAT2B, MBOAT1, MBOAT2, MBOAT7, MCEE, MDH1, MDH2, ME1, ME2, ME3, METTL2B, METTL6, MGAM, MGLL, MGST1, MGST2, MGST3, MIF, MINPP1, MIOX, MLYCD, MMAB, MPI, MPST, MTAP, MTHFD1, MTHFD1L, MTHFD2, MTHFD2L, MTMR1, MTMR2, MTMR6, MTMR7, MTR, NAA80, NADK, NADSYN1, NAGK, NAGS, NAMPT, NANP, NANS, NAT1, NAT2, NEU1, NEU2, NEU3, NEU4, NIT2, NME1, NME1-NME2, NME2, NME3, NME4, NME5, NME6, NME7, NMNAT1, NMNAT2, NMNAT3, NMRK1, NNMT, NNT, NOS1, NOS2, NOS3, NPL, NPR1, NPR2, NT5C, NT5C1A, NT5C1B, NT5C2, NT5C3A, NT5E, NT5M, NUDT12, NUDT2, NUDT5, NUDT9, OAT, OCRL, ODC1, OGDH, OGDHL, OPLAH, OTC, OXCT1, OXCT2, P4HA1, P4HA2, P4HA3, PAFAH1B1, PAFAH1B2, PAFAH1B3, PAFAH2, PAH, PAICS, PAPSS1, PAPSS2, PC, PCCA, PCCB, PCK1, PCK2, PCYT1A, PCYT1B, PCYT2, PDE10A, PDE11A, PDE1A, PDE1B, PDE1C, PDE2A, PDE3A, PDE3B, PDE4A, PDE4B, PDE4D, PDE5A, PDE6A, PDE6B, PDE6C, PDE6D, PDE7A, PDE7B, PDE8A, PDE8B, PDE9A, PDHA1, PDHA2, PDHB, PEMT, PFAS, PFKFB1, PFKFB2, PFKFB3, PFKFB4, PFKL, PFKM, PFKP, PGD, PGM1, PGM2, PGM2L1, PGM3, PGP, PGS1, PHGDH, PHOSPHO1, PHPT1, PI4KA, PI4KB, PIK3C2A, PIK3C2B, PIK3C2G, PIK3C3, PIK3CA, PIK3CB, PIK3CD, PIK3CG, PIKFYVE, PIP4K2A, PIP4K2B, PIP4K2C, PIP5K1A, PIP5K1B, PIP5K1C, PIPOX, PISD, PKLR, PKM, PLA2G10, PLA2G12A, PLA2G12B, PLA2G15, PLA2G1B, PLA2G2A, PLA2G2C, PLA2G2D, PLA2G2E, PLA2G2F, PLA2G3, PLA2G4A, PLA2G4B, PLA2G4E, PLA2G5, PLA2G6, PLA2G7, PLCB1, PLCB2, PLCB3, PLCB4, PLCD1, PLCD3, PLCD4, PLCE1, PLCG1, PLCG2, PLCZ1, PLD1, PLD2, PLPP1, PLPP2, PLPP3, PMM1, PMM2, PNLIP, PNLIPRP1, PNLIPRP2, PNMT, PNP, PNPLA3, PNPLA4, PNPT1, POLA1, POLA2, POLD1, POLD2, POLD3, POLD4, POLE, POLE2, POLE3, POLE4, POLR1A, POLR1B, POLR1C, POLR1D, POLR1E, POLR1H, POLR2A, POLR2B, POLR2C, POLR2D, POLR2E, POLR2F, POLR2G, POLR2H, POLR2I, POLR2J, POLR2J2, POLR2J3, POLR2K, POLR2L, POLR3A, POLR3B, POLR3C, POLR3D, POLR3F, POLR3G, POLR3GL, POLR3H, POLR3K, PPAT, PPOX, PRDX6, PRIM1, PRIM2, PRODH, PRODH2, PRPS1, PRPS1L1, PRPS2, PRUNE1, PSAT1, PSPH, PTDSS1, PTDSS2, PTEN, PTGDS, PTGES, PTGES2, PTGIS, PTGS1, PTGS2, PYCR1, PYCR2, PYCR3, PYGB, PYGL, PYGM, QPRT, RDH10, RDH11, RDH12, RDH16, RDH5, RDH8, RENBP, RETSAT, RFK, RPE65, RRM1, RRM2, RRM2B, SARDH, SAT1, SAT2, SCLY, SDS, SEPHS1, SEPHS2, SGMS1, SGMS2, SGPL1, SGPP1, SGPP2, SHMT1, SHMT2, SI, SMPD1, SMPD2, SMPD3, SMPD4, SMS, SORD, SPHK1, SPHK2, SPTLC1, SPTLC2, SRM, SRR, SUCLA2, SUCLG1, SUCLG2, SULT1A1, SULT1A2, SULT1A3, SULT1A4, SULT1E1, SULT2B1, SUOX, SYNJ1, SYNJ2, TAT, TBXAS1, TDO2, TH, TK1, TK2, TKFC, TPH1, TPH2, TPI1, TPMT, TPO, TRDMT1, TREH, TRMT11, TXNDC12, TXNRD1, TXNRD2, TYMP, TYMS, TYR, TYRP1, UAP1, UCK1, UCK2, UCKL1, UGCG, UGDH, UGP2, UGT1A1, UGT1A10, UGT1A3, UGT1A4, UGT1A5, UGT1A6, UGT1A7, UGT1A8, UGT1A9, UGT2A1, UGT2A3, UGT2B10, UGT2B11, UGT2B15, UGT2B17, UGT2B28, UGT2B4, UGT2B7, UGT8, UMPS, UPB1, UPP1, UPP2, UPRT, URAD, UROC1, UROD, UROS, UXS1, WARS1, WARS2, XDH
Column: peerj-08-10008-s001.xls-Sheet1-id
Caption: of the study was shown in Fig. 1. In our study, 445 LUAD patients (**Table S1**)  TCGA-LUAD datasets  Click here for additional data file

Genes (862): AACS, AADAT, AANAT, ABAT, ACAA1, ACAA2, ACACA, ACACB, ACADL, ACADM, ACADS, ACADSB, ACADVL, ACAT1, ACAT2, ACER1, ACER3, ACHE, ACMSD, ACO1, ACO2, ACOT12, ACOX1, ACOX3, ACP1, ACP2, ACP3, ACP5, ACP6, ACSL1, ACSL3, ACSL4, ACSL5, ACSL6, ACSM1, ACSM2A, ACSM3, ACSM5, ACSS1, ACSS2, ACSS3, ACY1, ACY3, ACYP1, ADA, ADCY1, ADCY10, ADCY2, ADCY3, ADCY4, ADCY5, ADCY6, ADCY7, ADCY8, ADCY9, ADH1A, ADH1B, ADH1C, ADH4, ADH5, ADH6, ADH7, ADI1, ADK, ADO, ADPRM, ADSL, ADSS1, ADSS2, AFMID, AGK, AGL, AGMAT, AGPAT1, AGPAT2, AGPAT3, AGPAT4, AGPS, AGXT, AGXT2, AHCY, AHCYL1, AHCYL2, AK1, AK2, AK3, AK5, AK7, AKR1A1, AKR1B1, AKR1B10, AKR1C1, AKR1C3, AKR1C4, ALAD, ALAS1, ALAS2, ALDH18A1, ALDH1A1, ALDH1A2, ALDH1A3, ALDH1B1, ALDH2, ALDH3A1, ALDH3A2, ALDH3B1, ALDH3B2, ALDH4A1, ALDH5A1, ALDH6A1, ALDH7A1, ALDH9A1, ALDOA, ALDOB, ALDOC, ALLC, ALOX12, ALOX12B, ALOX15, ALOX15B, ALOX5, AMD1, AMDHD1, AMPD1, AMPD2, AMPD3, AMT, ANPEP, AOC1, AOC2, AOC3, AOX1, APIP, APRT, ARG1, ARG2, ARSA, ASAH1, ASL, ASMT, ASNS, ASPA, ASS1, ATIC, AZIN2, B4GALT1, B4GALT2, B4GALT6, BAAT, BDH1, BDH2, BHMT, BLVRA, BLVRB, BPNT1, BST1, CA1, CA12, CA14, CA2, CA3, CA4, CA5A, CA5B, CA6, CA7, CA8, CA9, CAD, CANT1, CAT, CBR1, CBR3, CBS, CD38, CDA, CDIPT, CDO1, CDS1, CDS2, CEL, CERK, CES2, CES5A, CHAT, CHDH, CHIA, CHIT1, CHKA, CHKB, CHPT1, CHST11, CHST12, CHST13, CKB, CKM, CKMT2, CMAS, CMPK1, CMPK2, CNDP1, COMT, COX10, COX15, CP, CPOX, CPS1, CPT1A, CPT1C, CPT2, CRLS1, CS, CSAD, CTH, CTPS1, CTPS2, CYB5R1, CYB5R3, CYP1A1, CYP1A2, CYP1B1, CYP26A1, CYP26B1, CYP2A13, CYP2A6, CYP2A7, CYP2B6, CYP2C18, CYP2C19, CYP2C8, CYP2C9, CYP2D6, CYP2E1, CYP2F1, CYP2J2, CYP2S1, CYP2U1, CYP3A4, CYP3A43, CYP3A5, CYP4A11, CYP4F2, CYP4F3, DAO, DBH, DCK, DCT, DCTD, DDC, DDO, DEGS1, DEGS2, DGAT1, DGAT2, DGKA, DGKB, DGKD, DGKE, DGKG, DGKH, DGKI, DGKQ, DGKZ, DGUOK, DHDH, DHODH, DHRS3, DHRS9, DLAT, DLD, DMGDH, DNMT1, DNMT3A, DNMT3B, DNMT3L, DPYD, DPYS, DTYMK, DUT, EARS2, ECHS1, ECI1, ECI2, EHHADH, ENOPH1, ENPP1, ENPP2, ENPP3, ENPP6, ENPP7, ENTPD1, ENTPD2, ENTPD3, ENTPD4, ENTPD5, ENTPD6, EPHX1, EPHX2, EPRS1, ETNK1, ETNK2, FADS2, FAH, FBP1, FBP2, FECH, FHIT, FLAD1, FMO1, FMO2, FMO3, FMO4, FMO5, FPGT, FTCD, FTH1, G6PC1, G6PC2, G6PD, GAA, GAD1, GAD2, GAL3ST1, GALC, GALE, GALK1, GALK2, GALT, GAMT, GANC, GART, GATM, GBA3, GBE1, GCAT, GCDH, GCK, GCLC, GCLM, GDA, GFPT1, GFPT2, GFUS, GGCT, GGT1, GGT5, GGT6, GGT7, GK, GK2, GLA, GLDC, GLO1, GLS, GLS2, GLUD1, GLUD2, GLUL, GLYCTK, GMDS, GMPPA, GMPR, GMPR2, GMPS, GNE, GNMT, GNPAT, GNPDA1, GNPDA2, GNPNAT1, GOT1, GOT2, GPAM, GPAT2, GPD1, GPD1L, GPD2, GPI, GPT, GPT2, GPX1, GPX2, GPX3, GPX4, GPX5, GPX7, GRHPR, GSR, GSS, GSTA1, GSTA3, GSTA4, GSTK1, GSTM1, GSTM2, GSTM3, GSTM4, GSTM5, GSTO1, GSTO2, GSTP1, GSTT2, GSTZ1, GUCY1A2, GUCY2C, GUCY2D, GUCY2F, GUK1, GUSB, GYS1, GYS2, HAAO, HADH, HADHA, HADHB, HAGH, HAGHL, HAL, HAO1, HAO2, HCCS, HDC, HEMK1, HEXA, HEXB, HGD, HIBCH, HK1, HK2, HK3, HMBS, HMGCL, HMGCS1, HMGCS2, HMOX1, HMOX2, HNMT, HPD, HPGDS, HPRT1, HYI, IDH1, IDH2, IDO1, IDO2, IL4I1, IMPA1, IMPA2, IMPDH1, IMPDH2, INMT, INPP1, INPP4A, INPP4B, INPP5A, INPP5B, INPP5E, INPP5J, INPP5K, INPPL1, IPMK, IPPK, ISYNA1, ITPA, ITPK1, ITPKA, ITPKB, KDSR, KHK, KMO, KYNU, L2HGDH, LALBA, LAP3, LCAT, LCLAT1, LCMT1, LCMT2, LCT, LDHA, LDHAL6A, LDHAL6B, LDHB, LDHC, LDHD, LIPC, LIPF, LIPG, LPCAT1, LPCAT2, LPCAT3, LPCAT4, LPGAT1, LPL, LTC4S, LYPLA1, LYPLA2, MAOA, MAOB, MARS2, MAT1A, MAT2A, MAT2B, MBOAT1, MBOAT2, MBOAT7, MCEE, MDH1, MDH2, ME1, ME2, ME3, METTL2B, METTL6, MGAM, MGLL, MGST1, MGST2, MGST3, MIF, MINPP1, MIOX, MLYCD, MMAB, MPI, MPST, MTAP, MTHFD1, MTHFD1L, MTHFD2, MTHFD2L, MTMR1, MTMR2, MTMR6, MTMR7, MTR, NADK, NADSYN1, NAGK, NAGS, NAMPT, NANP, NANS, NAT1, NAT2, NEU1, NEU2, NEU3, NEU4, NIT2, NME1, NME3, NME4, NME5, NME6, NME7, NMNAT1, NMNAT2, NMNAT3, NMRK1, NNMT, NNT, NOS1, NOS2, NOS3, NPL, NPR1, NPR2, NT5C, NT5C1A, NT5C2, NT5C3A, NT5E, NT5M, NUDT12, NUDT2, NUDT5, NUDT9, OAT, OCRL, ODC1, OGDH, OGDHL, OPLAH, OTC, OXCT1, OXCT2, P4HA1, P4HA3, PAFAH1B1, PAFAH1B2, PAFAH1B3, PAFAH2, PAICS, PAPSS1, PAPSS2, PC, PCCA, PCCB, PCK1, PCK2, PCYT1A, PCYT1B, PCYT2, PDE10A, PDE11A, PDE1A, PDE1B, PDE1C, PDE2A, PDE3A, PDE3B, PDE4A, PDE4B, PDE4D, PDE5A, PDE6A, PDE6B, PDE6C, PDE6D, PDE7A, PDE7B, PDE8A, PDE8B, PDE9A, PDHA1, PDHA2, PDHB, PEMT, PFAS, PFKFB1, PFKFB2, PFKFB3, PFKFB4, PFKL, PFKM, PFKP, PGD, PGM1, PGM2, PGM2L1, PGM3, PGP, PGS1, PHGDH, PHOSPHO1, PHPT1, PI4KA, PI4KB, PIK3C2A, PIK3C2B, PIK3C2G, PIK3C3, PIK3CA, PIK3CB, PIK3CD, PIK3CG, PIKFYVE, PIP4K2A, PIP4K2B, PIP4K2C, PIP5K1A, PIP5K1B, PIP5K1C, PIPOX, PKLR, PKM, PLA2G12A, PLA2G12B, PLA2G15, PLA2G1B, PLA2G2A, PLA2G2D, PLA2G2E, PLA2G2F, PLA2G3, PLA2G4A, PLA2G5, PLA2G6, PLA2G7, PLCB1, PLCB2, PLCB3, PLCB4, PLCD1, PLCD3, PLCD4, PLCE1, PLCG1, PLCG2, PLCZ1, PLD1, PLD2, PMM1, PMM2, PNLIP, PNLIPRP1, PNLIPRP2, PNMT, PNP, PNPLA3, PNPLA4, PNPT1, POLA1, POLA2, POLD1, POLD2, POLD3, POLD4, POLE, POLE2, POLE3, POLE4, POLR1A, POLR1B, POLR1C, POLR1D, POLR1E, POLR1H, POLR2A, POLR2B, POLR2C, POLR2D, POLR2E, POLR2F, POLR2G, POLR2H, POLR2I, POLR2J, POLR2J2, POLR2K, POLR2L, POLR3A, POLR3B, POLR3C, POLR3D, POLR3F, POLR3G, POLR3GL, POLR3H, POLR3K, PPAT, PPOX, PRDX6, PRIM1, PRIM2, PRODH2, PRPS1, PRPS1L1, PRPS2, PSAT1, PSPH, PTDSS1, PTDSS2, PTEN, PTGDS, PTGES, PTGES2, PTGIS, PTGS1, PTGS2, PYCR1, PYGB, PYGL, PYGM, QPRT, RDH10, RDH11, RDH12, RDH16, RDH5, RDH8, RENBP, RETSAT, RFK, RPE65, RRM1, RRM2, RRM2B, SARDH, SAT1, SAT2, SCLY, SDS, SEPHS1, SEPHS2, SGMS1, SGMS2, SGPL1, SGPP1, SGPP2, SHMT1, SHMT2, SI, SMPD1, SMPD2, SMPD3, SMS, SORD, SPHK1, SPHK2, SPTLC1, SPTLC2, SRM, SRR, SUCLA2, SUCLG1, SUCLG2, SULT1A1, SULT1A2, SULT1E1, SULT2B1, SUOX, SYNJ1, SYNJ2, TAT, TBXAS1, TDO2, TH, TK1, TK2, TPH1, TPH2, TPI1, TPMT, TPO, TRDMT1, TREH, TRMT11, TXNDC12, TXNRD1, TXNRD2, TYMP, TYMS, TYR, TYRP1, UAP1, UCK1, UCKL1, UGCG, UGDH, UGP2, UGT1A1, UGT1A6, UGT2A3, UGT2B15, UGT2B17, UGT2B28, UGT2B4, UGT8, UMPS, UPB1, UPP1, UPP2, UPRT, UROC1, UROD, UROS, UXS1, WARS1, WARS2, XDH
Column: peerj-08-10008-s003.xlsx-Sheet1-ID
Caption: the TCGA data set were assigned to the training sample cohort; 83 LUAD patients (**Table S3**)  GSE30219 genes dataset  Click here for additional data file

Paper: PMC7520091
